Paper: PMC5998147
Source: Rummagene, which extracts columns of genes from supplementary tables. Genes are given as human symbols even where the study used another organism, and not in the table's order.

Column: 41598_2018_Article_27086.nxml--Unnamed_0; 41598_2018_27086_MOESM2_ESM.xls-Summary-Unnamed_1
Caption: of E. coli O55’s protective effect on E. histolytica before exposure to OS (Fig. **1**)  Genes modulated in Entamoeba histolytica incubated with Escherichia coli O55 and experiencing OS# downC1C2C3C4C5C6C7C8C9C10
Genes (8): C12orf57 C2 C3 C4A C5 C6 C7 C9
